Paper: PMC4824659
Gene lists read by software from the paper's tables and supplementary files (Rummagene). Names were converted to human gene symbols, whatever the organism studied; row order is not kept.

Column: v1.xml-Table_2-Antibodies
Genes (7): CD163 CD33 CD40 CD80 CD86 GPR32 MRC1
